Paper: PMC11150338
Source: Rummagene, which extracts columns of genes from supplementary tables. Genes are given as human symbols even where the study used another organism, and not in the table's order.

Column: 262_2024_3731_MOESM2_ESM.xlsx-Table_S3-Table_S3_Differentially_expressed_genes_of_high_and_low_USP21_groups_in_the_TCGA_cohort
Genes (2205): GNG4, PYGO2, ZDHHC9, IFIT5, AGER, LRRC14, EVPL, OSBPL8, CNKSR1, ATG4B, RPRD1B, FLAD1, RHOF, RAB40B, ZNF672, ESRP2, PPP2R2A, TENT5A, HOOK2, SLC26A11, SS18L1, NEU4, SLC2A4RG, NXF1, FGF7, AMT, MUS81, TRMT61A, FBXL12, BCL10, TRIM16, PWWP2B, MAPK8IP3, LAMA3, F11R, GABRE, PTBP1, PALLD, GSE1, SYNGAP1, KLK11, TACC2, HOPX, CPSF1, SNAI2, RGS1, UBALD1, DCAF8, TRPM5, PRELID3B, CORO1B, MLLT1, RPRD2, COQ8A, CYP2C18, PCGF2, ABCC10, AARS2, WNK4, KRTCAP2, BLOC1S3, JTB, PRKAR1B, ZSWIM3, DLGAP4, ARFGAP1, RRP9, BTBD2, ZNF875, PRR12, ROGDI, PRR15L, FCGR3B, PIPOX, CCN4, ZNF48, HPDL, COL10A1, ASB13, MTURN, GLIPR2, RPN2, APMAP, CEP250, POMK, NCBP2, DUSP23, RBM38, RPS10, MAPK13, GTF2E2, INPPL1, SUSD3, RHOT2, GRB7, TAF6, NKD1, ACVR1B, H1-5, RIPPLY3, JAK2, ANKZF1, NME1-NME2, RPIA, SLC7A11, MAP1LC3A, NCK2, RASSF8, PPP1R12C, CBFA2T2, HDAC10, BCL9, RELL1, PIGU, TIGD5, SCX, POSTN, METTL25B, PLAGL2, WDR46, RHOU, ALOX5AP, MYBBP1A, OSBPL7, GALNT5, ZNF574, AGBL5, KITLG, SIAE, SIRT2, GAS1, LPAR2, AP5Z1, SPATC1L, SLC3A2, LGR6, E2F1, BCAS4, PCIF1, KCNN4, RAB40C, ZNF217, CNOT7, MED22, RTF2, ARID3A, TMUB2, CUTA, SLC22A3, IL1RN, HOXA13, FAAP100, IKBKE, RNF19B, MNX1, ZNF69, ABCC5, NENF, MAP4K2, ZNF263, HCN3, COL9A3, PTCH1, TRAF2, TYSND1, TRAF5, ILF2, CARD16, MZF1, TNFSF13B, WBP2, PSD3, ZNF865, SOCS6, SRCIN1, MYPOP, S100A14, SCMH1, H4C6, MTA1, MED30, EIF3B, NOCT, IGSF8, U2AF2, RAB8B, SPRR2D, VMA22, OLR1, AGAP3, RARA, ACAP3, PIWIL4, PCNX3, UBE2T, ME2, BLCAP, MAN2C1, PGPEP1, LHFPL2, VEGFB, FOSL1, PRPF19, GPR143, UNC5CL, LONRF3, TCF7, DGLUCY, ARRDC3, HK2, HNF1A, TEAD4, GATD1, IRF2BP1, HSPH1, CRCP, BNIP3L, PRRG1, RUSC1, ARL4C, ATF6B, H1-10, OAS3, CNPY3, TRMT10B, COX19, HOXA1, SLC25A15, PIGC, SHARPIN, CFAP410, CMTR1, ORAI2, FOXD2, BICC1, WNT5A, GIGYF1, RRP12, NXPH4, TYMS, SFN, RAB3B, HMCES, PLAAT4, GUCY1A1, SAPCD1, ASPHD2, AKT2, CCL4, RFLNA, KATNIP, CEL, DUSP6, VARS1, STEAP2, LY96, SPPL2B, RPL17, MOGAT3, PYCR2, ZNF500, EDEM2, TDRKH, CCS, FAM193B, INAVA, GADD45G, FTL, ARL8A, LSM14B, C20orf96, C8orf33, LIN7B, GJB2, DPEP1, HNF4A, IL1R2, CXXC5, NOTUM, STK4, TGFA, COPG2, GTF3A, EDEM1, ATP13A1, IRF1, RFNG, CDHR1, KLRG2, CAPN12, UBXN8, MCF2L, E2F4, MALT1, MOSPD3, H4C4, PSD4, SLCO4A1, SLC6A9, TMCO1, AGPAT1, RNPEP, TNFAIP3, HAUS5, TMTC3, ULK3, KATNB1, PARP10, KIAA1549, ABL1, CTNNBL1, THAP11, STS, SLC5A6, HMGCS1, MCUB, TMUB1, FAM3A, MIER1, OSBPL2, KEAP1, TPRA1, USF1, ZNF581, SLC41A3, CES4A, PKN1, IFRD2, ANAPC2, PKDCC, USP20, THEM4, ANKS6, H2AC7, SLC27A3, LPIN3, SULF1, LFNG, KLHL36, IL1B, KDM5B, DTX2, BPNT1, PBK, GSS, SELENBP1, NKD2, UBAP2L, ENTPD6, ZNF707, DHRS12, ING5, LAMTOR2, RXRB, TRIM22, TMEM98, DDX28, MBD6, SEMA4C, RNF44, KLHL12, MACROD1, ZNF579, CSTF1, ZNF514, DDAH2, AIFM3, TP53BP2, TADA3, LRFN4, TREM1, ZBTB7B, SLC7A1, NOP53, NUMA1, ABHD8, ARFGAP3, CPNE1, PTP4A3, ANKRD13D, FUT8, PPRC1, MCEMP1, SLC12A7, ATXN2L, CREG1, GPC6, SLC26A6, DAGLA, ATN1, RPUSD1, CRACR2B, CDKN1A, MANBAL, ZNF703, ARLN, PAN3, CUL4A, EVI5, TTC9, FAM114A1, KLF6, ARHGAP39, COG4, RAB25, WIZ, CRTAP, SPHK2, EXOSC5, PPP2CB, MMP12, PNPLA6, RINL, MPV17L, PAK4, ARHGAP45, TCF3, RPS21, TRAPPC6A, CCL8, FBXL19, SGK1, TNFRSF10A, SHC1, SAMD1, UGDH, RPL36AL, ZSCAN26, FCER1G, DYNLRB1, ABCF1, GNAS, CIC, AXIN1, OXLD1, MTG2, ZBED5, TNRC18, SRC, ABHD3, TFDP2, IQCE, MRPL55, BGLAP, PALD1, FUZ, PABPC1L, ARF5, ST6GALNAC5, MYC, PHYH, TNFRSF10B, DGAT2, TESMIN, RHPN1, TAF13, PBXIP1, CAMSAP3, UTP25, GJB5, MTMR11, NSUN7, CCDC106, SPATA2, CACTIN, NCSTN, H2AC13, CTU2, RGL2, GLB1L, MYEOV, PSMD4, NBPF15, ERRFI1, ASPHD1, DAPP1, FCGR2A, CEP170B, NFKBIL1, SUPT5H, ORM2, INHBA, PATZ1, ENTREP3, KANK1, KRT7, ZMYND19, SERINC3, ATP9A, SSNA1, BCAT1, ZMIZ2, TMX3, ASIC1, SLC11A1, ZSCAN18, REC8, SCAMP5, HBEGF, MTHFSD, BTN2A1, EXOC3, BEND7, BICRA, ZDHHC8, KAT8, IFNGR1, LDB1, RNF187, ARMC5, CCL4L2, WDR44, VAPB, PLXNA3, SGMS2, RXRA, PDK1, HAVCR2, PEX11B, PHLDA1, SPC24, MMP17, FAM110A, LRRTM2, ARFGEF2, EME2, FBXL8, HGS, PLXDC2, HOXA11, ZSCAN16, ZC3H18, LRRC45, OSER1, NAT9, PHKG2, KIF22, RAVER1, IER3IP1, MAPK15, PCBP1, NUF2, IDUA, CYP27A1, PRUNE1, KCNAB2, NDOR1, REXO1, ARAF, CXCL10, VANGL2, FCGRT, ZNF787, TNFRSF25, GPR157, CADM4, PACS2, CDK18, GREM1, HOXA5, SLC29A2, FAM217B, TRADD, TAF1C, ANKRD16, ZNF274, EPB41L3, RANBP10, EGLN3, TP53I13, HDAC5, SEMG1, TFCP2L1, ERBB2, PRKCSH, IL6, AP3S1, MMP13, ENTPD7, SH2B1, CREB3L4, FOS, RALGAPB, CUL7, RMI2, LIME1, CLDN3, TMEM8B, H4C1, GRAMD1A, CHD1L, IFT172, PLAUR, HOXA2, LRRC40, TSSC4, KLHDC3, DNMT3B, TPD52L2, SCRN1, AKAP19, CLEC4A, MYBL2, DMXL2, FANCF, EIF4E3, ATP6V0E2, DOCK5, H2AC17, PPP1R3D, EFNA1, SRRT, LAD1, CHST13, NPEPL1, RNF40, NOL4L, TSPYL4, AKAP8L, PFKFB2, EIF2AK1, FRAT2, SLC39A5, GGT7, ZNF764, ENDOD1, FKBP8, PGGHG, GBP3, ENTR1, INPP5E, PALM3, TPRN, IQSEC1, ACBD6, TMEM255B, TFAP4, HR, NSMF, CD86, RAB17, SMYD2, RBM42, ADAM9, PTK6, RAET1L, GGA3, RECQL5, SNRPE, PKP3, AAR2, ZDHHC11B, PSMA7, USP21, USP19, ADNP, TRAPPC14, ADCY3, CD46, FBXL6, GSDMA, TLCD1, FRAT1, PASK, SELENON, SLC41A2, CERS4, PSEN2, CCND3, ARHGAP29, USP36, TSC2, LAPTM4B, RNPEPL1, PRR15, PKP1, CYTIP, SPMIP10, DNAAF5, NUP133, C1orf116, SLC6A6, BIK, KLK7, SLFN11, MUC3A, CXCL6, PRDX6, TMEM176A, EZH1, STEAP1, NTHL1, ST6GAL1, DOHH, FRMD5, NALF2, MIGA2, TNFRSF10D, SURF1, ZNF623, HNMT, MTMR9, LMNB2, BCS1L, ARFRP1, NBEAL2, KIF21B, NEIL1, SLC17A9, CCDC86, SLC19A3, PPP1R35, ATP11A, C14orf93, NSMCE1, KDELR3, ARRDC2, ZNHIT2, SLC39A14, LMNTD2, SPINDOC, PCID2, DYNLT3, APOL4, PPOX, FOXA2, INTS3, CHP2, TMEM150C, MGAT4B, TCFL5, PSKH1, BYSL, FOXK1, YTHDF1, RBM6, IGFL3, PMEPA1, PLTP, CLEC5A, H1-3, ERO1A, PCP2, KIFC1, ERAP1, PRPF6, B3GALT5, CENPT, TARS2, CSNK1G2, MRI1, NOL3, WDR6, ZNF517, ZNF646, RALY, TCEA2, MAP3K10, PGAP2, ENTPD4, MINDY1, PILRB, DNTTIP1, TM9SF4, NELFB, ZNF316, NUAK2, PTAFR, SLC39A4, PRRX1, KLK10, DAXX, CLIC4, NUDT16L1, FGF2, NEBL, ATIC, AP4M1, MAPRE1, SDCBP2, ANXA9, ZNF862, CASC3, DVL3, EEF1D, ILF3, NR1H2, FBXO41, MPHOSPH8, RNF135, UQCC1, DUSP15, ALS2CL, RHBDF1, TMEM216, SRGN, RPL13, RASSF6, OMG, MOCS3, STAU1, EML3, DGKD, SELENOH, GDI1, NOXA1, DEDD, BMP2, AMACR, SMPD4, PRRC2B, FGL2, REXO4, TRIM15, HOXA6, SEC24D, IL17RC, ADRM1, TEPSIN, ADAMTS12, HLA-DRA, RPS27, AURKA, SMIM29, EIF6, ITPKB, PPFIA3, RAB27B, ZNF444, GPRC5A, ATXN7L3, PPP1R9B, PTPN1, CMTM8, LSR, PPFIBP2, SLAMF9, DDX56, RPS19, HOXA9, EMP1, ACTR1B, WNK2, PUF60, ZNF76, DUSP4, NSUN5, GJB1, CBY2, SLC9A8, FRS3, CHERP, OBP2B, BIN1, SLC2A5, DSC2, TEKTIP1, PPP1R26, DEF6, RP2, KLF9, RAB27A, SLC26A1, ZMYM3, KLHDC9, OGT, H2BC9, VMAC, BCL11A, USPL1, CDCA2, TSEN15, TOR3A, PARP1, TMED10, FBXW4, AXIN2, PAFAH1B3, SYMPK, NFIX, GJB4, S100A8, TMEM250, SEPHS2, POLR2H, LDHA, SLC41A1, CDK5RAP1, CKAP4, TNFSF4, GPX4, RPP21, H3C7, DBNDD1, PXMP4, TUBGCP6, PRR14, CHLSN, KIFAP3, DDR1, DCXR, TAGLN2, CDCA7, AHNAK2, IRAK1, PAN2, BOLA1, EPS8L2, GRTP1, BRICD5, LRRC61, CRYZ, ERBB3, BRPF3, FN1, NAPG, MNMIP1, SLC30A7, ENGASE, GABPB2, TBC1D16, GBP5, GPR18, ZNF524, PSME3IP1, ARHGAP27, CHMP4B, POLRMT, ZXDC, RPS16, DNAH1, MFSD2A, EFNA4, DYRK1B, TRIM68, TFPI, DDX39B, PRDX5, FOXO3, TBC1D17, MCRIP1, GTF3C5, CACFD1, HGH1, MEN1, ANTXR2, BCL2L1, FCSK, TRIP10, ZNF598, RAB24, MAU2, GADD45A, KAT2A, DHX34, C4BPB, PRR36, CYTH2, SPRR1A, ERI1, B4GAT1, MEF2D, KHSRP, SSH3, HELZ2, KLC4, SAMD9L, OPLAH, TTC32, ARMC6, WDR5, SRPK3, RBBP8, WFS1, TRMT1, FAM171A1, MAP2K7, SEC11C, H3C1, TSEN54, F3, NOL6, ARGLU1, CRIPTO, XAB2, CDC16, NAT1, GSKIP, UGT8, ADAMTS13, STX1A, DRC4, COMMD6, DEF8, IP6K1, MDC1, ASAH1, SSBP4, TIGD1, AAMP, LMAN1, PDX1, DPP7, PRSS33, FCHSD1, TAF4, H3C12, CRTC2, CGN, H4C13, CBLC, APOL2, NOTCH1, H3C11, PPP2R5D, IKBIP, ANKRD9, SPATA18, NAXD, VPS72, NRP1, RUVBL1, BCL2A1, CLASRP, SLC35H1, NCOA5, QSOX2, DHX16, TCF19, ZNF687, P4HTM, U2AF1L4, SCAND1, SPATA25, STARD3, RPL8, FBXO44, SLA, CCNL2, RASSF7, RPL7A, FLVCR1, ZNF629, CDX2, SLC6A14, MTSS1, BAG4, TP53RK, SPIN3, TMCO6, TONSL, YPEL3, TBKBP1, MCU, RAB29, CDK10, ISG20, UPP1, MYOF, ZEB2, CITED1, TAOK2, ALCAM, IGF2BP3, CASP1, MORC2, PMAIP1, NPRL2, ACTR5, IKBKB, FER1L6, ALDH9A1, DHDH, UNKL, DENND4B, FOXP4, GRINA, CHD6, RNF114, SH3BP5L, AGR2, PROSER2, SCAP, H2BC17, CDC50A, STARD4, NME3, ALAD, RAB1B, NUBP2, HOXB9, PQBP1, MAPKAPK2, METAP1D, DDX60L, MANSC1, AMPD2, STK38, SPG7, RALGDS, AGAP6, TIMM17B, CAPS, VAV3, ASPSCR1, VAV2, CPNE7, MEX3A, ZC3H3, GBA2, TMED2, TMEM198, SPATA2L, TBCC, KRAS, CASP7, DPYD, SPIRE2, PRSS48, NAMPT, TMEM186, APCDD1, LRSAM1, KRTAP5-1, SNAP47, IPO9, EHD4, SQOR, MXD1, BAP1, KIF3B, FGD4, CUEDC1, SLC25A44, TGIF2, CLSTN3, WIPI2, RPS6KL1, ESCO2, ARHGAP33, ITPR3, TTPAL, AGPAT5, MOGS, MRC1, SOX12, H4C2, TFPT, L3MBTL1, OTULINL, SERPINB8, STOM, PIGM, SAMD4B, TRIM40, C11orf68, RPLP2, LRP5, POGZ, MYLIP, HYAL1, KLK12, BRD2, HPSE, TMED7, PDRG1, ELMO2, DMPK, PFDN6, OASL, GLYR1, TNFSF9, ZNF385C, STK11, ATP5MC2, TNPO2, HSD11B2, PPP1R16A, ANXA1, SESN1, KIFC2, MED25, TNNC2, TSTD1, RXFP4, MRPS14, CORO1C, UBALD2, RPL30, ISG20L2, TRIM69, C19orf73, MC1R, FEM1C, SLC4A2, PIAS4, ADIPOR1, PI4KB, FECH, EIF4EBP3, FAM107B, TRIM54, SLC75A1, H3C2, LY6G5B, CEP131, GNB4, UBXN1, ANKRD13B, ERF, NOC4L, IL17RE, ZNF460, PRDM1, PINX1, HDGFL2, INO80E, NTM, IRF2BP2, SQSTM1, MUTYH, CLEC2B, CCL3, ALKBH7, ACSS1, ASCL2, ZNF239, PPP2R3B, HNF1B, MED24, GBA1, ZDHHC4, EMD, R3HDM2, ADGRG6, MAP2K4, TSSK6, TC2N, SMG5, RRS1, CPNE2, PHF19, ARHGEF11, GSTZ1, CLDN15, SART1, ZER1, ZNF205, SBK1, ETNK1, TAF6L, TXNDC17, ADORA2B, CNOT3, ATG4D, PHLDB2, ZNF783, ARL5B, RFX1, LZTS3, NR6A1, DSN1, ZNF251, RAB11A, NBPF11, TESK1, TLE2, SF3B4, CLCN2, CUL9, UCN, IMPA1, FAP, PRR22, CDK5RAP3, PRRC2A, B3GNT2, SYVN1, IL22RA1, GDPD5, LRRC56, LCN12, FZR1, POLG2, TNFAIP6, MAF1, DUS1L, TNK2, ADGRL1, ECHDC2, WNT11, NISCH, SMG7, AQP9, PRKACA, RCOR3, NEK3, PDLIM5, DARS2, PLEKHB1, SMARCD2, PBX1, PRMT7, KMT5C, NUCB2, TRPC4AP, H2AC4, ANKRD37, PTPN13, FBRS, LRCH4, ZNF606, ETV4, TMEM161A, HOXA4, ELL2, GPR183, TAS2R30, TLR3, GNPAT, GK, FAM241B, PROSER1, SGPP1, ASXL1, WHRN, GIT1, PMVK, WDR59, HSF4, DAB2IP, DUSP1, CAPN15, SCCPDH, TMEM263, ZBTB12, CROCC, SDHAF1, ZNF32, SLC45A3, DACT2, GBP1, ZGPAT, SLC39A13, ARFGAP2, YWHAB, JMJD4, FABP6, ESPN, PGAP6, SAMD10, P4HA1, NDRG3, MICAL1, FLVCR2, EPHB4, CXCL11, DSE, FARP1, TNFAIP8, LEPROTL1, TG, VPS52, PHF20, DUSP8, SCNM1, KIF12, FBXO31, ARHGEF10L, ZNF785, PRR7, EIF3G, AP1S2, DNMT3A, SCAF1, IGSF6, TMEM176B, DECR2, ZNF696, ATP2B1, DGKQ, MAN2A2, ZNF276, HSPA4L, MYRIP, LYSMD1, GLMP, SIGIRR, WARS1, ZNF212, D2HGDH, CTSV, RUSF1, THNSL2, PMF1, RNF113A, GZMA, COPA, ZNF414, FGFR3, TUBB2A, PKMYT1, REPIN1, YBX2, ZNF358, ZFP41, DBNDD2, ASGR1, PRICKLE4, GOLGA8B, PTK7, TCIM, PGLS, B4GALT3, ZMYND8, PPDPF, ZNF319, CXCL14, RASSF10, BHLHE40, AIMP2, AP1G2, CAD, TYK2, PLEKHA6, CCDC68, MTIF3, RABEP2, PCED1A, ALKBH4, VPS51, GLIPR1, MTUS1, DNASE1, SPRED1, DHX35, FN3K, CDC42, NFS1, SIPA1, KLHDC4, POGK, TMEM63A, ADAM15, CCHCR1, ZNF550, LZTS2, IL24, SMPD3, STK17A, CD84, SNRNP200, CAV2, ZNF362, SPP1, IL34, SEZ6L2, PEX16, CCDC22, XPO5, SIN3B, CARD11, DIDO1, MATCAP1, HNRNPUL1, CCDC24, B3GNT5, SOCS3, ACSS2, SETDB1, APOL6, MIMS1, C2orf81, SPOUT1, TFB2M, CHTOP, H4C3, THEM6, PCBP4, ITGA2, CELSR3, CD69, E4F1, HIF1A, CTSB, TTLL3, TMEM175, PCM1, ICA1, PLK1, RELL2, MAMSTR, PDK2, VAPA, C8orf82, RNASEH2A, SALL4, DDX27, ASPH, RAD23A, FAM117A, TTC13, UCK2, NINL, PPP4R1, KCNQ1, C1orf56, TMEM115, DRAM1, HSPBP1, TCOF1, CCDC142, ARRDC1, SMCHD1, GMEB2, SPMIP4, ERGIC3, DCUN1D2, LENG8, PRCC, ANKS1A, BCL7C, ADCK5, VPS28, ZNF513, CHAMP1, TSC22D4, TPM1, TRIM11, VGLL3, CKS1B, CCDC25, IGFL2, ARPP19, NEU1, POLR3C, WDR83, MEPCE, RELA, LRRC20, TRIP6, SURF2, SIX5, FGFBP1, CHST11, SLC52A2, PABPC1, VPS4B, ZFTA, GRK6, SNX21, TMEM94, JRK, RNF152, LRP3, DGAT1, SMYD5, IL1A, PAQR4, BOP1, GGA2, HOXD8, ZNF853, AARS1, SPCS3, PLEKHG4, GPR153, NELFE, GPATCH4, VIPR1, ITGA1, SPATA33, PIGO, PEA15, CDCA7L, C2CD4D, WDR90, MSR1, BET1L, SERPINB2, MVB12B, HOXA3, SLC39A1, PLK2, HOXB13, PGAM1, ZSWIM1, PIK3C2B, NPRL3, COP1, SCEL, RBM39, COL27A1, RTKN, VSTM2L, XRCC1, SGCB, KCNK5, ADGRG1, H2BC3, SLC15A1, HM13, HDHD3, DUS3L, NOSIP, ZNF34, ZNF335, TROAP, RABL6, IFT140, CHDH, B2M, BACH1, MMP24OS, LEMD2, TBC1D13, PACSIN3, SRSF6, ZFP64, PLA2G3, TEAD3, CPEB4, ZDHHC23, FASTKD4, ADAM12, EVI2A, FAS, TMX1, KLHL17, H2AC21, HSP90AB1, CDK20, JAG1, GALNT1, TTI1, CHTF18, DEPDC1, SERPINB1, INPP5J, CCDC9, ZNF777, ARHGEF1, ZNF213, TLE5, AGFG2, VPS37A, PKIB, SOWAHA, SLC2A8, MRPL2, AJM1, TPX2, RAPGEFL1, RPL32, LTB4R, MIMS2, REX1BD, NECAB3, ATG9A, TBC1D10B, SLC1A1, NEURL2, CRYBG2, CAPN10, ENKD1, EPB41L1, FASTK, WDR77, ZNF830, RASL10B, CERS2, MICOS13, COL12A1, TOP1MT, EIF2S2, SERPINE1, LOX, FCGR3A, DTX4, TMEM120A, SLC13A3, ZBTB20, SNAPC4, HCFC1, ARF1, AP1M2, SULT1C3, ADAMTSL2, LBR, CHKA, EEFSEC, PDE5A, ELF3, RAB11B, ANXA2, SLC25A27, ZMAT3, PCMTD2, MMP15, H2BC14, UBASH3B, DDX39A, TTYH3, ACTL10, SLC35E2B, IQGAP3, UPF3A, WRNIP1, WIF1, ST3GAL2, CDT1, NEURL1B, MCM2, H3C3, NDUFV2, C21orf58, PRXL2A, SURF6, LCP2, MVB12A, MDM2, SAMSN1, NEK8, PTPN23, ETNK2, BMAL2, ZC3H4, RGS2, EGR3, PYCR3, CCDC183, NR2C2AP, MAZ, ARHGEF40, OVOL2, FDFT1, NAT10, GTF2IRD1, RPS27L, IQCB1, TMEM203, C1orf226, TMEM45A, GPR35, GNPNAT1, FAM168B, TATDN2, NPAS2, FUS, NGEF, TBC1D9B, BBLN, ANKRD27, THRA, KMT2B, ARRDC4, UNC93B1, LIMA1, PHF1, GON4L, INPP4B, ANKRD36C, SPMIP5, KIF18B, INTS10, TNC, R3HDML, TUFM, PKD1, TWSG1, HSD11B1L, CHMP1A, CLCN7, ANGPTL1, DPM1, GSR, SP5, MTCL2, DCAF15, THBS3, TJAP1, IL17RB, PDCD1LG2, TRPT1, CIZ1, B3GNT8, DUSP12, PFDN2, RFXANK, CACNA1D, FHL2, H2AC12, TOX3, YJU2B, DPH7, STK25, STK36, CD274, UBQLN4, TMEM184A, NME4, BAG6, ATP5F1E, ZNF768, DDIT4, PCSK4, GATAD2B, IFT52, KHDC4, MEST, PDPR, SACK1H, RAB5IF, PLXNC1, NHLRC1, SUN1, WBP1, ENTPD2, ULK1, ANO9, SACK1B, ARHGEF5, AIM2, RHBDL1, MMP1, CCL3L3, EPS8L3, FOXO4, CRAMP1, DOCK6, RAB11FIP3, RECQL4, ATXN7L2, H1-4, LMO4, RBBP8NL, AHCY, FLYWCH1, KCTD9, MRPL24, ABCF3, CEP68, NCF2, ABLIM2, TMEM38A, PSPH, C1orf35, VPS9D1, CCDC167, GLI4, HAX1, TMEM80, MBD2, MROH1, GID8, CSAD, SELENOO, FBXO46, POFUT1, ARHGEF2, NRBP2, MRNIP, LTAP1, SEMA7A, STRN4, S100A1, TMEM52, PDE4D, ACE, USP11, TMTC4, IMPDH1, PLA2G6, ACSL1, NDUFS2, PIGT, ESRRA, RASGRF2, PYGB, RNF166, SAT1, JADE2, TMEM9, SF3A2, STK11IP, DNAJC5, PPP1R37, PIGZ, MIB2, ZSWIM4, DGKZ, ANKH, QTRT1, LTO1, JUP, BCAM, FZD3, USE1, SPRR2A, NAXE, WDR5B, GRHL2, BRD3, KRT16, ANGPTL4, ZBTB18, CCT3, RING1, ZKSCAN1, SLC29A1, PHF2, MED12, H2BC13, POLR2J, FLOT2, ZNF219, DALRD3, TSLIG3C, ZNF692, CAPN6, TMEM259, FPR2, GHDC, AGT, UCKL1, ITFG2, STX16, ILDR1, UBXN11, ACD, RAB31, UCK1, MRGBP, POFUT3, SAMD9, MLXIPL, SLC7A6, SLC12A9, CTDSP1, SNRPC, APBB3, UPF1, ALG3, PCDH7, FRMD6, MSH5, PLOD3, SLC2A13, F7, COMMD7, ACSF2, GTPBP2, SETD1A, POLM, SLC29A3, PTPRR, MRPL9, PIGQ, ELMO3, BIVM, WASHC1, PLPP4, TMC4, METTL13, DDX60, EVI2B, CNPPD1, HOXB3, H2AC14, TMEM150A, UFC1, METTL26, YY1AP1, ZNF74, SYNE4, THAP8, NUDCD3, MSTO1, CDIPT, DNAJC4, MPC2, MGLL, BNIP5, TRIM7, NCBP2AS2, TSPAN1, CD2BP2, FARSA, CIMIP2C, DCTN6, TSNARE1, GBP4, SYS1, SPOCK1, TARBP1, APOL1, OVOL1, TNNT1, SLC37A4, SACK1E, CYP2W1, ALDH5A1, NEK2, EHMT2, CEBPA, H2BC11, SCAMP3, NMRAL1, TELO2, CALCOCO1, NFATC2IP, ZFTRAF1, APH1A, DUSP5, ADM, NCOA6, TUFT1, FAM234A, TRIM28, BIRC3, PTOV1, EPHX1, LAGE3, BRAT1, BICDL2, DNAJB2, PNPLA2, CCDC92, IL18, PAQR6, SH2B2, DHX38, ZC3H11A, GYG2, SARAF, TSPYL2, SLC2A3, CXCL8, SPACA4, HOXA7, EDC4, IHH, DAP3, RNF5, KRI1, BAG2, PHLDB3, TOMM34, WDTC1, GRK2, CLPTM1L, IRF3, ZNF296, PLCG1, NR1I2, SGF29, METTL18, PHGDH, RSRP1, SHKBP1, SKA3, PGAP3, USF2, TMEM44, ZNF282, CC2D1A, FLOT1, LIPG, MLLT6, MAPK6, ZNF503, IGSF9, CCDC78, SLC9A3, SPRR1B, ZDHHC1, MMP10, LARGE2, HACL2, POLR3E, PEX19, COPS6, ABTB1, ATG2A, CYB5R1, OGFR, ATAT1, FITM2, SHROOM1, NIT1, RNF208, ID1, LYSMD3, RELCH, MIB1, POM121, ATG9B, LRRC75B, SETD6, PRAG1, FOXQ1, CBX7, LRRC36, SCRIB, AIP, HDAC11, AHNAK, TADA1, PPP1R1B, TUT1, CTDSP2, ZNF775, SOD2, PLEK2, FBL, SCT, C6orf136, ZNF408, H2AC20, HOXA10, CPAP, H2AC16, QPRT, TTC19, SNRNP70, TSEN34, MXD4, EPN1, PRPF3, ARHGEF19, TMEM79, EDAR, POLR1D, NFATC2, RAD9A, CSE1L, TECR, EFNA3, LCOR, PAXX, ZNF3, DDX49, NELFCD, DLX3, NBEAL1, RAE1, ZNF496, MBD3, ZNF786, PSMB4, ACOT8, TXNL1, MIIP, FMO5, USP39, RNF43, PLXNB1, DXO, SKIC2, CLK2, NUFIP1, KRT6A, SPRR3, SYT7, PNPLA3, NFKBIB, GPAA1, YIPF3, MAVS, ITGAV, CTBS, AKAP17A, MXD3, HSF1, UBE2Q1, INTS1, CHAC2, PRKRIP1, ARMCX6, MXRA5, REEP3, FGFR4, UBE2C, NDUFS6, PIDD1, WDR35, HDGF, MON1B, NVL, NHLRC3, DAPK2, CD55, SEC24A, H3C4, ATP6V1B2, GTPBP3, INTS15, ZNF736, NYNRIN, FBRSL1, ANKS3, AKAP1, CABLES2, SRRM2, FNDC10
